Paper: PMC10102847
Source: Rummagene, which extracts columns of genes from supplementary tables. Genes are given as human symbols even where the study used another organism, and not in the table's order.

Column: ccr-22-2206_supplementary_table_s1_suppts1.docx-0-Gene
Caption: List of 51 genes differentially expressed in tumors, grouped by sensitive or refractory to palbociclib plus ET. Controlling the FDR at 5% with the q-value method (SAM)  Click here for additional data file
Genes (51): ACTA2 ACTB ANLN ASPM BCL2 BMPR1B CCL25 CCNA2 CCNE1 CD24 CDCA7 CENPF CKS2 CXCL9 CYP2B6 DNAJC12 DNAJC15 DNMT1 ECT2 ENO1 ESR1 FANCA FGF11 FLNA FMO5 FN1 GAPDH GPNMB IDH2 KIF2C LCN2 LGALS3 LOX LRP2 MELK MLPH MYBL2 PHGDH PLAUR PLK1 PRKCG RRM2 SLAMF7 SLC15A2 SLC39A6 SLC5A3 SPP1 THBS2 TMSB10 VEGFC ZNF385B
